Paper: PMC8504070
Source: Rummagene, which extracts columns of genes from supplementary tables. Genes are given as human symbols even where the study used another organism, and not in the table's order.

Column: 13059_2021_2506_MOESM2_ESM.xlsx-Sheet1-Gene_Symbol
Caption: Finally, we compared Clipper with DESeq**2**  Additional file 2 Supplementary table. Biological functions of the DEGs (between classical and non-classical human monocytes) that were identified by Clipper only but missed by both edgeR and DESeq2 from the human monocyte RNA-seq dataset (SRA accession number SRP082682)
Genes (46): MAGED2 SECISBP2 STOM SPRYD3 DNAJB1 PRR11 ZDHHC18 RBBP8 SART3 INPP5D PIK3CG USP11 TOR1AIP1 TMED9 NOL8 FPR2 DUSP2 BSDC1 CSRP1 MGST1 RNH1 SELPLG GDI1 LY86 ANKRD28 CLEC5A TXN MS4A6A TNFAIP3 VCAN ZNF622 RAP1GAP2 RNF19B TREM1 PLSCR1 CD36 ABT1 CKAP2 RBBP7 ALDH3B1 MOV10 URM1 SH2D3C TUBA4A ARFGAP2 DYNC1H1
